Source: Rummagene, which extracts columns of genes from supplementary tables. Genes are given as human symbols even where the study used another organism, and not in the table's order.

Genes (10): FAT1, PTEN, TP53, KMT2C, KMT2D, APC, BAP1, MLH1, RB1, PBRM1
Column: 13019_2025_Article_3645.nxml-Table_4-Gene

Genes (10): FBXW7, PREX2, ATRX, NOTCH1, ARID1B, ARID1A, BRCA2, ROS1, PIK3CA, RICTOR
Column: 13019_2025_Article_3645.nxml-Table_4-Gene_1

Paper: PMC12577065
